Gene lists read by software from the paper's tables and supplementary files (Rummagene). Names were converted to human gene symbols, whatever the organism studied; row order is not kept.

Genes (519): OR4K17, ZCCHC8, SPTLC3, KIFBP, ZCCHC12, ACKR1, IL33R, SLC2A11, C1orf87, RHOQ, SPRY1, ZNF439, GPATCH4, RTL6, CCN2, USP18, L3MBTL4, RUFY1, WFDC1, GRIK1, PPP2R5C, FIGNL1, ZSCAN18, ZNF155, KCNQ4, TCAF1, DLX5, MYO1H, KBTBD3, PLPP2, SRSF3, VARS1, BLID, POLR2M, TOP1, MEX3D, ME3, CNKSR2, UPK3B, SNRPD1, NRGN, STEAP3, LRRC8E, SCAND1, TENT4A, TMEM100, TCP11L1, KCNA1, RHOB, SCGB2A2, LHX3, OGFOD1, RSPO2, TBL1XR1, SAMD8, SLC18A1, ENTR1, IFNA16, NUDT6, ZNF225, AKNAD1, IFT54, GNPDA2, LSM6, DENND10, OSMR, CFAP44, GPR161, SYNJ2, STIM2, TRIP11, FAT4, MRPL44, LVRN, PRKAR2B, CYP2D6, ELOVL6, ZNF852, TNFRSF21, BMP3, C2orf81, GIT1, PTGDS, MEOX1, SYNE2, EPHA6, PMAIP1, CFAP99, MAB21L3, CHAT, SEZ6, AAK1, POLR1A, PRAMEF20, FBLL1, AKAP11, BTBD3, SPRED3, PTH, TMEM37, ANGPT1, NAALAD2, IKBIP, PIP5K1B, ATP9B, TRAPPC6A, RAB28, ARMCX6, CD36, PORCN, EVI2B, DDX27, GNB4, SLC52A1, KLK4, BLOC1S2, DAAM1, PDPK1, NCKAP5, PLAAT5, CARD8, ZNF670, MGARP, ZIC2, NOP2, TRPV6, SLC26A1, CETP, PYY, PPIP5K1, ABL1, IL15, CDKN2C, FRMD5, MDK, VEGFC, LXN, CDPF1, SMAD2, CEACAM16, PRMT5, KLHL8, ZC3H13, HYDIN, ZNF609, OR52L1, PGPEP1L, PPP3CA, ST7L, BAGE5, FZD7, ADCY3, ARHGAP11A, LRP4, HSPBP1, ITGB4, MGAT3, PMP22, HEYL, SYT2, RPP38, SNX30, EFEMP1, TRIM29, ACER2, ZNF765, CD74, TMOD2, FRMD6, ZNF304, GOLGA7, SNAI2, LMAN2, CX3CL1, DYNC1I1, LRIG1, PCDHB6, SYNM, LRFN3, NET1, CNOT6L, PDE1C, ZNF75D, STYXL2, CWF19L1, NDUFA10, CCL24, NOS2, PLIN1, H2AC16, RSPO3, PGBD2, SLFN5, MSR1, TMED3, ARL5B, FUT2, SH3BP4, MICOS10, RNASE9, EYA1, GPATCH2L, ARHGAP6, CCDC188, NRG1, EDNRA, SDC1, SLC1A5, SLITRK3, C2orf78, LPIN1, ZNF345, POGLUT2, ACTG2, DRC11, RTN1, ECM2, GNAI1, ZNF264, ZEB2, ACVRL1, CTRB2, COL28A1, AFAP1L2, MEX3B, CR1, SPINK6, CYP26A1, MARCHF10, STAG2, IL1RAP, NCALD, RRBP1, PTPRR, COL8A1, ZNF326, FAM171A2, PSMG3, GGTLC1, NLE1, FAXC, CEBPD, IQCF6, HEATR5B, CCNT1, MELTF, POP5, DCAF17, STK24, HSF4, PCDH20, RNF14, CRISPLD2, CDC123, PATE4, CNFN, MARCHF8, NNAT, TAF1, SLC9B1, OR1B1, INSYN2A, TRAK2, TCTN3, ACSL4, FAM13A, IFFO1, LINGO4, FAM228A, PTCHD4, IP6K1, ZNF688, MAP3K19, LDLRAD3, CTDP1, IGSF9B, CC2D2B, ZSWIM3, PCGF2, CLU, DNAAF5, RIMOC1, UBE3D, FBXL5, WBP2NL, MEST, LACTB, ZBTB4, AICDA, EPPIN, RBMS1, SYT17, KCNK3, FST, CAVIN3, TAAR1, CTTN, DBR1, DGKB, MUC4, PLCXD3, SASS6, SLC19A1, ING2, GCK, NDEL1, ADO, ZNF727, RBM19, VWA1, MAML2, NTAN1, ITIH5, EPB41L3, RPL9, TMEM200B, EIF6, MRAP, WFDC2, PIK3R1, ZNF595, SMPD4, ABCA9, CHORDC1, ZSCAN12, PRDM2, PINLYP, TMEM131L, CNR1, TXNIP, CHP2, MEGF11, CALCA, GSDMB, TBC1D9B, DENND5A, EFNB1, PSMD13, DUSP21, FCRL2, ITLN1, PPL, ZDHHC9, FAM124B, OLFML2B, PATZ1, S100A3, PARD6A, CHADL, UBE2S, LAMA4, KANSL3, PCDHA9, PLOD2, CEP131, MS4A6E, RITA1, RMDN1, TSSK4, ARPC2, RAB3C, LRRC23, PODN, PLCL1, LTBP2, GART, UNC119B, MAD2L1, SERPINE3, KLRB1, PI15, OCIAD2, FAM149A, TPMT, LSM2, MAPKAPK2, PCP4L1, IMPDH1, FAM89A, PHF12, CD200R1, SUPT20HL2, ZNF865, NCAM1, RASL10B, SEPTIN11, TMEM38B, CCDC91, ACOD1, PKHD1, CNN1, CREB1, PPARD, CHRNA5, MORN4, NOL12, ERLIN2, LENG1, ATOH8, SULT1C3, ATAD2, MEPE, CLK1, UBE2E3, TSC22D1, ANKS6, ISM2, PLA2G2A, ABCC6, TRAPPC9, LY6H, DLG5, ORC3, NRP1, TRAF5, CINP, TMPRSS7, TAGLN, ALDOC, PSG5, ANTXRL, CABP2, SPRY2, VEGFB, INTU, ANXA1, RNF225, NPHP1, MIXL1, ZNF474, FCRL3, TAOK2, PHF2, NAXD, ELMO1, LRRC70, ZBTB46, GBP6, UBE2V2, BTBD10, RGSL1, ZNF138, GHR, TMC6, MAGEE1, GRXCR1, BCR, C2CD2, SURF4, ILKAP, ZNF45, NTS, SLC22A9, SYNPO2, TAS2R20, LILRA5, TNXB, ADGRD2, RPA1, HOXA10, TARM1, CPEB1, EIF5AL1, CIDEC, ZNF20, MORF4L1, ADGRG3, AP1S3, EFCAB7, MMD, AFAP1, CKAP5, CTTNBP2, NCOA3, C1orf216, PLAGL1, FAM20A, ANO9, OTOR, CSNK1G3, ACTA2, MRPS33, FAM3B, PTBP1, SULT1A1, SNF8, PLCB4, DROSHA, SERPINE1, ABCC8, ADAM15, SPDYA, GFER, MSL2, PTRH2, ANGPTL8, SLC16A6, GAS1, CD8B, SORT1, TGFBR2, PPARG, SMARCE1, HPGD, UTP14A, SRXN1, DDX24, AGPAT4, CCNG2, CCDC3, CACNG4, FRY, SENP5, ZC3H15, FANCD2OS, TUBB6, TJP1, IL25, ARFIP2
Column: NIHMS1988356-supplement-1.xlsx-ST3_Adipose_DEG-Unnamed_1

Genes (824): RAB33A, ACLY, PTOV1, KCTD15, NHP2, SPTBN1, CCDC66, TMEM14A, DENND5A, DCTN6, SPECC1L, OGFOD1, PPY, RHOB, PRKAG2, DCUN1D4, CADM3, TSLIG2, PDCD7, GNL3, SNAP91, STK3, STXBP4, ATP11B, ECM2, ZNF606, CACNA2D1, PARP3, FOXN2, SYT2, DDAH2, ACACA, BMX, MARK1, RALY, SPARC, SLC16A7, TIGD7, WDR87, MAGEB2, PPIE, DNAAF11, TCP1, RIN2, KITLG, CYP26A1, MYRF, EXOC6, GPR162, MAP2K5, WT1, STOM, SLC7A6OS, BCL2, GUCY2F, TAC3, NAE1, CIMIP5, OCIAD2, TMEM135, TSC22D1, DNAI7, SSBP3, C1QTNF6, SURF4, TIMP4, APCDD1, CIDEA, FAM8A1, CNR2, ELMOD3, VEGFC, ICA1, C1GALT1C1L, RPL8, EMC3, DOCK11, ZEB2, ACVRL1, ELOVL5, TMEM179B, TUBB, KCNK9, UNC119, WNT2B, MED25, ARFIP1, PMS1, CAPRIN1, ZFPM2, PACRGL, NOL7, FPR3, GRK4, ATP2B4, FAM89A, CERCAM, HYLS1, VWA1, ABCC8, AEBP1, DCBLD2, MAFG, ZNF174, ZBTB34, CRYBG3, SCARB2, GIMAP6, CCNE1, PCDHGB7, LILRB2, LAIR2, SNAI2, GABRG2, AGER, ZNF430, HEMGN, KCND3, PSMC3IP, KIAA0753, NID2, CNOT12, PARPBP, NIBAN1, PGM5, RBMX, GDPD5, IL22RA2, WDR35, OR8K5, WDR45, CREB3L1, MST1R, RAD51C, SF1, CDC123, ACTG1, POPDC1, EP300, CACNA1H, NPR2, STX1B, DENND4C, CNIH1, ADNP, ERICH3, MAPK3, GDI1, SORCS3, ARPP19, HLA-A, GCDH, AJUBA, LPIN1, AASDH, C1QTNF3, CEL, PPP6R2, KLHL5, PIGV, DCTPP1, EIF3E, NUDT9, SLC35B3, ZNF830, SEC14L3, TRAF1, OAS1, KCTD21, PKIG, ZNF443, TIMP2, ST6GALNAC6, CCDC54, RBBP5, SYCE1L, IL5, PANK4, CTPS2, UBE2G2, TSHR, ZNF624, DOP1A, PLIN1, KCNT2, TRADD, ZXDA, SHQ1, HNRNPK, CPNE2, TBC1D9B, RHOA, GLB1, FBLN2, SMG7, SMIM34, CKAP2, ORC3, GGT7, ME1, ERG, NAA35, L3MBTL1, ZNF835, CETP, ZNF165, PELP1, LYNX1, KLK3, EPN3, EAF1, AJM1, EPC2, KCTD2, CIRBP, SKA1, NME7, GOLGA7, ARHGAP20, SCD, CAV2, ZNF799, SLC6A20, ABCG1, SPEG, SNX13, SEPTIN7, ACSM2A, ENOPH1, LTA4H, CPEB1, ZFYVE1, IL37, WDR49, VPS37A, NECTIN1, HAUS1, PHOX2B, GTF3C3, BAG4, ABL2, ZNF514, SNRPN, ADGRL4, RAD51AP1, ALDOC, LACTB, DENND1B, TTC12, CEP112, CCNG1, RIOX2, SERINC5, NUTM2D, LVRN, MRPL17, TOMM20L, RAVER1, H4C6, ZNF367, PMP22, GPX4, SEC24B, ZDHHC9, HPCAL1, DDX17, RPS14, PTGDS, SPPL2B, KCNH1, IP6K2, MRPS33, VKORC1L1, NAIP, FOS, GLRB, GPR35, PTPRA, ARHGAP39, MDK, EXD1, UBA2, YARS1, DST, FMNL2, HDGFL3, ACBD3, ZNF765, BCCIP, C11orf68, RBPMS, SIPA1L2, MYO1D, ZNF608, EMP1, WFDC1, RBMS1, ACKR3, RTKN, GAB1, GPM6A, TGFBR2, PRMT7, NCMAP, IFI44L, CD248, MSLN, TM9SF1, ARID1B, DSP, METTL6, TAGLN, EHBP1, SNX14, PCSK5, TBC1D31, CMPK2, UNG, PKP2, C1orf115, PHGDH, ZNF35, NUDT10, RMND5A, TAF8, NTAN1, PRRG1, KIAA1210, SH3GLB1, METTL5, HERC4, MYOF, HNRNPDL, SMARCB1, PFKFB2, NTAQ1, DGAT2, OR4K17, VPS26B, NUDT21, CPD, GPT2, FAM228A, SPOPL, C2CD2, CUTA, TMEM98, VEGFB, PHACTR3, CTDSP1, DBF4, CDC16, STK24, SDF4, ZNF25, ABLIM3, LHCGR, HACD2, ORC5, PALMD, CHP2, ARHGAP1, HAPLN1, YLPM1, C12orf60, PIAS2, HIPK2, INVS, TMPRSS3, NDFIP1, PLLP, ADAMTSL4, PTPRK, TEX35, MCAM, FAM135A, ARMCX6, APLNR, SPIC, CAV1, DBI, SNX3, CHN1, RNF146, CAVIN3, ZDHHC13, DOT1L, KRABD2, PI15, SMAP1, NAGLU, DHPS, TIPARP, BTN1A1, TOMM7, ANKRD52, ENTREP2, MUTYH, SERF2, RAD21, EDNRA, RBP5, CCND2, PLK2, TRAF3IP2, GPD1, CALCA, PCDHA4, CENPN, C6orf52, KPNB1, G3BP1, LGALS14, IGSF11, DHX9, ZUP1, ENPP4, STX5, H2AC11, TIMD4, MYLIP, MOS, IFI27, GJA4, OSBPL11, TSHZ2, QRFPR, SLC31A2, FAM227A, ZNF256, ECD, AKAP11, YAE1, FRMD4A, HNRNPA3, NAB1, PRR3, SRPX, NIBAN2, KCNF1, BCL2L2, GPRC6A, PCDHA13, NTS, HMGN2, CEP63, RTCB, TAC1, ANXA3, ABCG2, GRIN2A, ALKAL2, IFITM2, ZNF423, HNMT, KLHDC8B, IL6, TIPRL, COIL, CCDC120, TMEM178A, CIP2A, MUC4, FDXR, TSPYL2, PLAUR, UPF3B, RIC3, ERC1, LMAN2, GALK2, MKRN3, RPSA2, ARMCX1, HNRNPM, HIF1A, METAP1, TMPRSS9, GPM6B, RPL13A, LRIT1, ATAD3C, CTTNBP2, LGI2, MINDY2, FBLN1, RBPMS2, DENND10, PTH, RHOQ, PAXBP1, SMARCA5, HDDC3, ATP2B1, NAP1L5, AK4, YWHAG, GIT1, FAM209A, PAQR6, C14orf180, C17orf58, SOX17, SON, NSA2, PRXL2A, KRTAP4-1, ECRG4, KLRB1, CD1D, MFAP1, HMGB2, PIGL, SCUBE2, SASH1, FBXO2, RASA1, BSG, GNA11, PTPN12, BMP2, NCBP2, AGFG1, ZBTB45, GSN, KATNAL1, MXRA8, NOTCH4, DSTYK, EXD2, RAB4A, ADGRF5, NR2C2, MAN1A2, NOTUM, RND3, EFEMP1, POLB, UCHL3, PRDM14, NELL1, IRX4, GUF1, FNDC4, SDR42E1, HSF4, MAML2, EIF3CL, LRRC41, OR2A2, CTR9, APTX, HTRA1, OR2B6, PLXNB2, NBR1, RSL24D1, SREBF2, NWD2, ADAM15, GTF3C4, SRD5A1, BDNF, SLC7A8, KLK8, MGARP, AIRE, CPZ, SDAD1, TCF7, FAM171A2, HDX, PCTP, SLC37A3, CELF5, NFU1, BCL2L1, UGDH, EFNB1, KREMEN1, AK2, ANAPC15, TMEM247, CREB1, ITGAE, MEDAG, ROR1, ELAVL3, ICAM1, TRAPPC13, SIRPA, LRRN4CL, POLE, KCTD3, ARHGAP42, HOXA4, ABCE1, DCAF13, PRPF18, ERCC6L2, BNC1, SAR1A, LYPD1, KIR3DL2, NME2, PPT2, FMNL3, RECQL5, TTYH1, ENTREP1, MGAT5, NELFB, TVP23C, RNASE3, FAM13A, NSL1, EFCAB7, LAMB1, BTC, CSNK1E, TRMT11, SIM1, ABCA9, INPP1, AKAP13, SELENOM, CIC, NTNG1, MSX1, PPM1A, TSPAN11, HOXB13, MYCN, CDKN2C, SOX6, ERGIC3, FAM149A, RNASE2, TMEM132C, CRACR2B, PHF12, STK38L, ENPP2, NFIC, WBP1L, MIEF2, ZEB1, GORASP1, MRAP, HELLS, LHFPL5, EXOSC2, RSPO3, ADAM32, EPHA3, MMGT1, COL6A6, TJP1, ZC3H7A, CLDN16, MAP6, VPS36, PRG4, CENPH, KCNH2, LMO3, B4GALT5, TATDN1, EDA, DPP6, ELP6, SPIN4, BTBD3, SP140L, TOR2A, DAOA, PARVA, NECTIN2, ZNF3, CD93, SPTLC1, NADK2, KCNAB1, FAM124B, GALC, PGGT1B, DPPA3, ZNF285, FCGBP, GPAM, SP3, VAPB, DICER1, KCNE3, EXOSC10, C1GALT1, SMCO2, PLVAP, LAMB2, ITLN1, KIR3DL1, PHLDB1, NFKB2, JAG2, ZBED3, SLC67A2, PPP4R3B, CD2AP, VRK3, TPR, STAG2, TAL1, LMNA, MRPS5, ATOH8, AKAP12, TCP11L1, TOMM22, JAG1, PDE8B, BTF3, HILPDA, CCT6A, PRMT2, TUBA1A, THYN1, TYRO3, KRTAP15-1, IGDCC3, STEEP1, KNSTRN, ROBO2, CYP7B1, JUP, HEYL, CDKN1C, ZNF318, MMP3, ZNF48, UST, PCDH19, TRAK1, HSD17B12, INF2, PGBD3, TLR5, THRA, PPP2CB, ARRDC4, AZI2, MIMS1, MMD, ANKRD29, FCHO2, EIF3M, TYW1, STEAP4, ANO2, CARM1, PCDH20, TMED5, PKDREJ, ANKLE2, AFG3L2, PATZ1, UPK1B, TAFA3, SOX18, USP21, RPL9, TPM1, PRKAR1A, OR10H2, NTMT2, ZFP36, SMIM11, NBEA, VAT1, CLYBL, SERPINB12, RPUSD2, TMC1, NPDC1, LAMTOR3, COLEC12, TBCCD1, ADAM22, LYPD6B, MTERF2, RCN1, IRGQ, GORAB, ZBTB46, HERPUD2, PRKAA1, ANAPC2, PBOV1, ANO9, PHF7, HPGD, TMPRSS7, ARR3, EMP3, RGS19, CRISPLD2, NRXN2, ATN1, P2RX3, PWWP2B, TMEM170B, OR10J1, CPT1B, EVA1C, NMS, SMARCA2, TMEM185A, HEXA, FGR, TNS2, TAB2, NME1, HEBP2, MCOLN1, DPH2
Column: NIHMS1988356-supplement-1.xlsx-ST3_Adipose_DEG-Unnamed_6

Genes (726): PPP1R8, CDKN2C, CPEB1, KREMEN1, AP1S3, SPOPL, UTY, CPD, RB1, IRAK3, SAMD12, MSL2, AFAP1, CEL, PSMC3IP, ABHD12B, B3GALT6, CIRBP, EPB41L5, SEMA3G, ANAPC2, SSH3, LOXHD1, PMS1, GPALPP1, NKX2-2, ZNF112, SIRT6, MGAT5, KRTAP15-1, FRMD4A, DUSP6, RAB10, AUNIP, CD300LG, ZNF251, RAD21, RERG, MRAP, BROX, CNR2, HNF1B, RIOX2, SIRPB2, KLHL5, OSBPL11, PLOD3, CC2D2B, SVEP1, MATN2, BTN1A1, ZSCAN18, ALKAL2, KCNG4, FAIM, MYH10, TMEM14A, KRT19, SNX10, CPZ, RBPJ, FAM209A, MYCL, ST6GALNAC6, PLS3, BTN3A1, HNRNPA3, ARPP21, CD38, LILRB4, CNPY1, PHF14, GJC3, PPME1, NOP14, LGALS9B, LENG1, EXTL2, SKIDA1, TMEM17, BDNF, ARHGAP1, METTL26, MFAP1, AGPAT2, KDSR, TIMP2, GPATCH8, BPIFA2, WBP11, TTYH1, CD79A, RPUSD2, SRSF10, ATP2B4, ZEB2, PLCD1, TSC22D1, NPVF, ZNF304, SSBP3, ELK1, PTPRR, PALMD, CTTNBP2NL, EZR, LVRN, INAFM1, VPS33A, ZNF799, USP1, SERHL2, ASPH, ZNF264, MMP3, TUBG1, RPSA2, SYNJ2, OR7G2, SEPTIN11, ACACA, CSNK1G3, MRPL17, EDAR, EDNRA, RBBP5, ELOVL5, MUC16, HPS4, TOGARAM2, YTHDF3, AP2A1, AMBN, KLHDC1, UST, MBIP, CLK1, FIGNL1, UBE2E3, MYL5, THOC1, GLRA3, FAM181B, PRLH, BCL7A, TGFBR3, TSEN15, FAM124B, ANO9, UMPS, SMARCA1, VPS13B, LRR1, PARVA, TIMM8B, NID2, CEP72, SASH1, TNS2, BAG5, SPATA9, CRACD, DPPA3, PPP2R2C, MAP2K5, MMD, CCDC50, KLF5, ODR4, ACVR2A, TFCP2, ZNF174, PRRG1, PCP4L1, C17orf58, MAGEB3, TSSK4, DOT1L, RMND1, SORCS3, LRRC41, TANC1, EIF4G2, AK2, FAM8A1, ZBED3, SAMD8, EPC2, TMED5, ARID1B, MCAM, SMAGP, HAUS6, ACTG1, SRI, ADAT3, CEP112, CHRM2, LAMTOR3, ACYP1, ACE, ADD2, ZNF484, UNC5B, EDN1, CSRNP2, CCDC144A, ZEB1, ABCG1, HEBP2, FDXR, PHF23, JMJD4, CNR1, TMPRSS7, CCNJ, NWD2, PTGDS, CSTPP1, WDR49, FSTL3, EZH1, VARS1, KIF23, PDC, CD93, APCDD1, HTR3B, BNC2, POLD2, PROCR, EPHA6, PIP4P2, SERF2, PDZD2, AK5, BPIFA1, CFAP44, PPARD, FOXD4, DENND4C, ZFYVE9, SIGLEC7, OPRPN, POLR2M, RSPH6A, LAMC1, UNC80, CYP2D6, GSE1, STEAP1, CIC, MYH11, GCNT2, POLR2L, MRPS14, OR5M8, RANBP3, IP6K1, JRK, ZNG1B, ARHGAP28, ZNF285, NIPA1, IMPDH1, IGFBP6, NR2F1, RNASE3, SATB1, CTR9, OTUD4, CSMD2, MUSK, LY9, TGFBR2, ZNF443, RBMS1, NT5DC1, HTRA1, RAP2C, TPBG, RFXAP, LMBRD2, GALNT15, ZNF830, PARL, AKAP11, KAT5, PHACTR3, PMP22, KCNH6, NBDY, TAS1R2, ASAP2, ANGPT2, IFNL3, PDE10A, DNAH2, SYT15, STMN1, UBE3D, DUSP21, CAMSAP2, FBLN1, AKAP12, KIAA0753, CCNDBP1, DCTN6, MYLIP, NMS, SNCB, WFDC12, BPIFB6, TBC1D20, ACSM2A, TM2D2, CELF4, TUBD1, ARHGAP42, PLEKHG5, UPF3A, EPHA3, ARID5A, ANKH, ZC2HC1A, DUSP10, PDE11A, PCDH18, GSK3A, SLC43A3, TMEM200A, MTX2, FSIP1, CFAP263, ENPP4, PWWP2B, WT1, TIPRL, OSBPL2, GJA1, CKAP4, KLK6, CA11, TTC3, IL15, DDR1, VWA5A, ZNF654, FERMT2, CNOT12, MPC2, DPP8, TCP1, DOCK7, EMD, BTBD3, PGD, PAPPA, GFRA1, FBXO2, IRF7, TRIM32, FZD3, FAM177A1, FRMD4B, FAM13A, ILK, PYY, NDE1, SYNPO2, CYP26A1, EIF3M, MAB21L3, NBR1, ZBTB34, CTTN, ZDHHC9, MEX3B, DDAH2, GPR152, KNSTRN, USP21, FTO, CXADR, KATNAL1, ANAPC1, TATDN2, LGI2, SPRY4, CCDC188, PIGH, BEST4, DUOXA2, TSHR, TRIP11, MOS, MS4A6E, TSHZ2, DGKG, CCL15, ANKMY2, PATE4, NABP1, SLC25A41, CAV2, CAV1, TBCK, GHRHR, ELP6, BCAT2, LRRC70, RECQL, CS, MSRB3, ZNF532, ADCY4, PGR, USP18, RPL9, C19orf81, NECTIN1, ANKRD52, PXDN, DHPS, TBC1D9B, ARMC10, NAA35, C12orf56, KITLG, GRM3, NOTCH4, BBS10, EFNA5, BCCIP, ITGB1, H2AC16, GOLGA7, NAB1, GLRB, TMEM132C, GRIA3, DRAXIN, PEX10, HTN3, ADGRL4, CEP15, MSX1, CLYBL, STXBP4, BMF, DACH1, ADCY3, ANKRD27, PAK1IP1, VAPB, TAC1, FBXL5, COPS2, NFU1, KCNE3, FBLL1, STX12, SLC22A24, BCL2, UBE2U, DERPC, EDIL3, ECM2, MAGEB6, SEPTIN12, PPP4R3B, STRN4, CACNA1H, TET1, RCN1, REL, UPF2, CCDC112, FBRSL1, NEK7, MBD2, HIPK2, COL8A1, MEX3C, AJUBA, ORC3, RPP38, ZNF436, LOX, ING1, PIP5K1B, RNF225, ANXA3, IL25, OGFOD1, SLITRK3, EFCAB11, C9orf72, HMMR, DMC1, GPNMB, UBR4, GPATCH4, PATZ1, SMTN, PRXL2A, PDCD2, ZNF761, HIF1A, C2orf78, CSN1S1, ZNF205, HILPDA, RUFY3, BCR, IL5, VKORC1L1, RASSF10, VCPIP1, TSPYL2, EBF2, PIK3C2A, SPMIP4, ARF1, POTEC, CLEC12A, CCPG1, ELMO1, MYRIP, GTF3C3, CREB5, DNAAF11, BCL2L2, SAR1A, PRKAR2B, PMS2, MRPL9, RGS19, ZC3H13, CABP2, FAM204A, FASN, UPF3B, LACTB, HACD2, STK38L, CCDC85A, SPTLC1, ABHD15, KLC2, SLC1A3, TLR8, PSG5, ACTA2, ARRDC4, VAMP4, PHLDB1, IFNW1, ROCK1, ITGB4, NSL1, PSMD13, EXD2, PHC1, PTPRQ, THBS2, AMDHD2, MCM7, INSYN2A, ITGA11, KCTD2, ANKRD29, ZNF704, IGSF9B, LINGO4, KRTAP9-9, SENP5, TIGD7, RRBP1, EXOC6, SNAP25, RIN2, ZDHHC13, RBMS3, PLIN1, TALDO1, TVP23C, AICDA, ENPP2, INTS4, LRIT1, AFMID, PLAAT3, S1PR1, CATSPER2, CDK5RAP3, ZCCHC14, IGSF11, CNIH4, MUS81, KCNA5, TIAM2, SLC25A31, CYB561, RUNX1T1, ZNF705G, CNPY4, UBE2G2, PKD1, IPO7, WBP1L, SEPTIN7, FBXW7, OR10J5, KLK2, CIDEA, CCND2, NANOG, ZNF225, POLR3F, MAGIX, CDH5, ZNF362, DENND5A, SDR42E1, ZNF608, MEPE, SRGAP2, MAPK11, EMP1, PRPF18, SCARB2, PREPL, RFX5, RELA, ZNF35, ELMOD3, PTGER3, PDE8B, IFT38, PLPP2, SNX14, RNF40, B4GALT5, ACKR1, SPTBN1, PELP1, LAMB1, GPR162, EHBP1, KCNK10, STK3, NBPF3, GPATCH2L, TUBB, DCAF16, SLC2A9, ACER2, KIF20A, ADAM32, ZC3H7A, ZNF780B, LYPD6B, IDH2, PHC3, CGA, SKA1, TMEM268, ACVR1C, FZD4, DOCK11, SKP2, CNIH3, TGM5, TMEM135, MED25, TIMM29, HNRNPDL, NTAQ1, ARID4A, RAB43, SLC22A9, SLC52A1, RNF138, C6orf141, KIFBP, DRICH1, KCNQ4, SP3, RHOA, OR10J1, BLTP3B, CRIPTO, RASA1, ADCY10, SLC35B3, ZNF606, ERGIC3, BNC1, PLVAP, FAM89A, ZNF200, STEEP1, GJA10, UCHL3, COG3, DOCK1, ZBED11, METTL5, TAF1A, RBP7, MC5R, TJP1, GP6, CALD1, GSDMB, RNF185, NRXN2, XAGE2, SPARC, HSPH1, LMNA, FMNL2, COLEC12, METTL6, ZNF250
Column: NIHMS1988356-supplement-1.xlsx-ST3_Adipose_DEG-Unnamed_11

Genes (526): PTPA, TRIM35, CDH18, PRCD, ADO, CNOT6L, MYOF, COXFA4L2, FNTA, GPAM, VAV2, FBXO38, NRP1, ZMYM3, NTNG1, ITGB2, CLIP2, RABEPK, MYOC, TUBB6, PLEC, SPTLC3, LACTB, QRFPR, NRG1, ASAP2, CCDC97, PCSK5, FAM91A1, MREG, KCNQ1, ARHGAP11A, FCRL2, SNRPD1, CREB1, CPEB1, ATXN3L, GAS1, ENC1, SERPINE3, RBM19, THAP5, NGF, ZNF48, ICAM1, ATP2B4, PIK3R1, MAP3K21, GABRB2, HDDC3, PAK6, PRB4, MUC15, ARHGEF1, NR2C2, ZEB2, PRG4, ZKSCAN7, PALM, H4C6, ZNF727, CYP2B6, EDN1, CADM3, SPSB1, PLPP3, OTOP3, ZNF766, EPHX4, CABYR, PPP2R2C, DNAJC15, H2AC7, PORCN, RP2, NNT, TWSG1, CTTNBP2, MRAP, MIXL1, PTPRQ, PCDHA1, DISP1, RRAGB, GPM6A, SULT1C3, ACACA, BNC1, ACTG2, GET4, IER3, SASS6, TIMD4, C1QTNF3, MX2, LAMA4, SAMD11, TRIM24, PCGF6, ACOD1, MYH10, DCN, SERPINE1, ZC3H12C, CD248, FASN, CDKN1C, SLC7A6OS, POLD2, GALR3, MPC2, UNG, SNAI2, ARHGAP44, PANK4, SLIT3, CD320, OCIAD2, CD302, LNPEP, ANKRD10, CD36, ATAD2B, MSRB3, ZNF713, SRPX, HTN3, SEPTIN4, PRR23E, ADRB3, CHRFAM7A, AKR1A1, CALCA, IL38, DST, CEACAM16, SLFN5, RCC1, ZNF547, NDUFAF2, TRIM33, AGER, FGFR1OP2, CHORDC1, ATL1, MSL2, CPB1, RHOQ, RMND1, PRR27, ZNF765, PPP6R2, RPL32, RECK, WDR76, PCM1, TRIM10, GDF11, MEIS1, NEIL2, PATL2, TMEM38B, ACVR2A, WFDC9, EIF6, CSF2, PARD6A, GART, NUB1, SIAH1, ATP6V1E2, H2AX, PI15, SP110, PLAGL1, PSMC3IP, ITIH5, PPP3CA, ZNF688, PPARG, AGPAT2, DSCAM, ADRA1B, DEPDC1B, DSC2, DHRS2, DYNC2H1, PTCHD4, OR5B12, RUFY1, TSTD1, SLC9B1, SDIM1, SERTAD1, COLGALT2, CELF5, TIMP2, KDM4C, SPECC1, ARL5B, FAM120C, ATE1, HYDIN, LIPE, KBTBD13, SPTBN1, PHAX, RAB3C, SLC67A2, SLC37A3, CNGB1, UTP20, ACSS2, RBPMS, TMED10, LINS1, OR4K17, BLOC1S6, MGAT3, MYH11, ABCA9, ZNF721, IL1A, PCDHB6, CTTNBP2NL, PARP3, SLC35A1, GPR35, MRPS5, PLIN1, NME1, PSG3, C2orf15, VPS25, DEPDC7, NUDT4, SLC25A1, CELF4, ARHGAP12, S100A7A, PCGF2, RGS22, EFCAB7, GABBR1, HK2, PECAM1, TMED3, OSBPL5, ANGPTL8, COX4I2, OR52A5, EIF4A3, GPR19, FMC1, ADAM32, RPL9, EXOSC1, CWF19L1, IFI44L, FAM228A, KCND3, KCNF1, ME3, KCNK3, ANXA1, SLC25A24, PEDS1-UBE2V1, CIDEA, PHF7, IL2, ODR4, KCNH1, LAMC3, TMEM86A, MAP3K19, ARRDC2, SPRR2A, LTBP2, NET1, ARMCX1, ZNF852, OR4A47, EPB41L5, OR6M1, MROH6, MEOX1, RPL7L1, RTN4RL1, CAST, PARVA, RREB1, NPDC1, TPBGL, RAD51AP1, NEK7, EIF2S1, ATP9B, MFSD12, FOXC2, NTN3, GUCY1B1, IL18BP, IL15, ANKLE2, SLC4A5, BBS9, GPALPP1, PKP2, SMARCA5, CNP, EGR3, TEC, GIMAP6, KAT5, RBP5, PRKCI, TRPS1, DGAT2, CRACR2B, TRAF5, CDKN2C, SPEF2, HNMT, PTH, EFEMP1, SVEP1, COL24A1, APOBEC4, OAS1, NECTIN1, SEPTIN2, NUAK2, APLP1, SPOCK2, SLC25A10, WDR44, ZWINT, ITGB1, ETF1, CAV2, VIM, TWIST2, TJP1, INVS, CACNA1C, SAXO6, PMP22, ST7L, LRRTM3, NCMAP, MCM7, SYT9, PLA2G5, UPK1B, CALB2, RTN1, DBX2, SFTPD, ACLY, REPS1, GPR161, GALNT18, CTH, RAP1A, CALR3, GALK2, KRT33A, SLC12A6, FST, COL8A1, SLC71A2, ZFAT, PKDREJ, BEX3, AKT3, PDGFD, SCUBE2, CDC50A, PACSIN1, ECM2, ISM2, SLC1A5, CSRNP2, CCL15, AXDND1, BMPR1A, CMPK2, FZD7, LPCAT1, KBTBD3, EVI2B, ASAP3, AKIRIN1, CLIP4, FBF1, LAIR2, PDGFA, UST, SPRY1, MSLN, BCL2L1, HNRNPA0, TDRD12, PRKAR1A, IGDCC3, OR4Q3, LOX, GNG12, PLSCR4, TFAP2A, MAGEC1, EPS8, CYBRD1, TIAM2, SOX7, THRSP, EFCAB11, CPA3, IGSF3, MST1R, ZNF264, ADM, MMP20, C2CD2, POLR3H, CPT1B, SMARCE1, NPHP1, EVA1C, TMEM100, CD80, MMP21, ISY1, FEM1C, TATDN3, STEAP4, MPG, FSCN2, TNFRSF12A, CACNA2D1, FAM227A, THYN1, TSEN15, CRISPLD2, ALKBH6, FGF12, ZBTB4, RBM43, DSC3, HAPLN2, RUFY3, CCDC93, ELOVL6, NFASC, NOTUM, TMEM52B, THBD, ANKRD7, RAB11FIP2, CBFA2T2, MAP4K3, TSC22D1, PRTFDC1, MEST, TFF3, USF2, BTC, LVRN, SNRPN, APPBP2, TRIM50, ENPP7, EDNRA, AKAP12, ERC1, ADCY3, TPR, SPTY2D1, ORC5, CINP, VGLL3, EBF2, LGALS14, PWWP2B, EPHA4, IL25, HMGA1, OTOR, TGIF1, G6PD, PRR29, LEMD1, PER3, HAS1, MELTF, ZMYM6, PHF12, TAC1, SNX18, ZNF474, NCKAP1, CS, ROR1, BEX1, OLFM4, NSDHL, ACKR4, MAGEB6, TMEM132C, TECR, CSNK1G3, OR1B1, CMKLR2, GGTLC1, H4C14, ZNF609, C11orf24, CEP131, PSMB11, LFNG, BICC1, PPP2R1B, PLA2G7, TALDO1, RAD54B, MAN1A2
Column: NIHMS1988356-supplement-1.xlsx-ST3_Adipose_DEG-Unnamed_16

Genes (165): FOXA1, JUN, PPARA, THRB, BACH1, NR2F2, PRDM1, SIRT6, PPARG, KLF5, NAP1L1, TAF6, NRF1, FOXA3, HNF1B, MED1, HOXA4, NR0B2, NFKBIA, TP53, CTNNB1, RRP1B, VHL, OVOL1, FOXA2, HNF4A, ANKRD42, ZNF367, KLF6, PPARGC1A, CDKN1A, AR, POU2F1, APOE, SMAD1, NR1I3, BCOR, E2F3, HNF4G, HIVEP3, NFIL3, ELL2, NFKBIE, NOTCH1, SSRP1, XBP1, PPARD, SNAI1, RBL2, NDN, TCF7L2, MEIS1, KLF15, FOXO1, CEBPB, ESR2, NR1H2, CARHSP1, ZIC5, PGR, MLXIPL, NR4A1, TP63, ATF4, HMGN1, ATF2, SIN3A, ENO1, SMAD3, ERCC3, AHR, LHX1, SMYD5, PAX7, NCOA1, EPAS1, JUP, CHUK, CUX1, ZBTB20, GPS2, SREBF2, TOP2A, NR3C1, CEBPD, ICMT, PSMC3IP, HOXA10, ILF3, CEBPA, NR1H3, ESR1, FOXN3, IFI16, STAT5B, ARID1A, PITX2, PTTG1, KDM1A, GMNN, TCF4, ZEB2, ZBTB33, HIF1A, MAX, SMARCB1, SIM2, H2AZ1, TOPBP1, MAFA, DDX5, TSC22D3, ACO1, ID1, ATF7, EHMT1, MYC, TADA3, KLF4, CARM1, HDAC5, FOXF2, AJUBA, KLF7, ONECUT1, NPM1, NCOR1, NR5A2, IRF4, NR1I2, DNAJB1, HOXA9, NR2F1, MYCN, HDAC4, ELL, TRIM21, CBX1, NR1H4, NFIA, SNED1, ARNT, NR2E3, NFE2L2, HNF1A, YAP1, E2F1, EHMT2, FOXC2, HOXA5, FUBP1, STK11, HDAC6, TFAM, SMAD7, CREB3L3, SKIL, ZBTB18, RXRA, SMAD2, CLOCK, TWIST2, ROCK2, SMAD4, SREBF1
Column: NIHMS1988356-supplement-1.xlsx-ST7_Liver_Nets-Upstream_Regulators_Liver_MUNvCON_Off_Chow

Genes (128): CDK2AP1, SS18, STAT3, GBX2, USP7, XPC, PPARGC1A, NKX3-1, POU4F1, ZNF202, ERG, RARA, RNF112, PITX2, BACH2, ERCC3, RUNX1, RBM14, BARX2, REST, TP53, SUZ12, POU5F1, FLI1, NR3C1, FOXO3, NFIA, SIX2, DDX20, HNF4A, XBP1, GABPA, NPAS3, TP63, THOC1, NRF1, AR, MYBL2, ESR1, HUWE1, EGR3, MED30, HSF2, ATF4, ZNF382, ZFX, HNF1A, MAFF, FOXA1, HMGA2, CREB3L3, PGR, ABL1, PAX7, SOX11, FOXO1, NR2F2, CTNNB1, SMARCD3, SIRT1, CDK8, TRIM33, COPS5, SRF, PLAGL2, NFE2L2, USF1, DMRT1, CAVIN1, MLXIPL, HOXC6, MYC, SNED1, ATF1, BATF, RUVBL1, ID2, HMGA1, ISL1, PML, SMARCB1, PRDM5, MAFG, EHMT1, PARK7, HNF1B, FOXA2, NFYB, TWIST2, CREB1, CEBPA, TP73, NFYA, CEBPB, PPARG, EZH2, BRCA1, ONECUT1, CTBP2, HOXC4, ZNF217, ERCC4, SMAD7, RUNX3, GLI1, ZBED1, BACH1, HDAC11, HOXD10, OTX2, TFDP1, NFIB, TAF10, TFAP2A, FOS, E2F3, MMP12, JUN, RBPJ, ZBTB46, AHR, HIF1A, PPARA, KAT6A, SMARCA5, HNF4G, ACO1, SOX2
Column: NIHMS1988356-supplement-1.xlsx-ST7_Liver_Nets-Upstream_Regulators_Liver_MUNvCON_HFHS

Genes (267): PDX1, GATA6, IRF4, BRD2, MTA3, HNF4A, DDX17, CDC20, PPARD, HOXA9, ZBTB14, ZNF141, APOE, PCBD1, HDAC1, SMARCB1, BMAL2, CDC27, ZNF140, PCGF6, HOXA5, GLI3, NR1H4, NCOR1, SUMO1, ZNF613, PRDM2, NHLH2, EPAS1, PA2G4, CREM, ZNF354A, CEBPE, RXRA, RPRD1B, YBX3, CDK2, CREBBP, PURB, ZNF202, MTA2, PAX4, PAGR1, FOSL1, NR5A2, CREB1, HTT, GLI1, ARNT, SMAD4, NFKB1, MYBL2, ESR1, FOXA2, THRB, RELA, FOXO1, TCF3, NIBAN2, RRP1B, CEBPD, PPRC1, SREBF2, STAT3, NKAP, NR3C1, IKZF3, TARDBP, TP73, IFI16, RARA, ENO1, ING1, RELB, MYH9, NOLC1, EHMT1, PGR, RIF1, TBP, PRDM1, BRCA1, STAT5A, TLE4, ZNF300, MSL3, STAG1, EZH2, EGR2, SOX10, NR1I3, NFKBIA, ILF3, NEUROG3, SIN3A, RPS25, CBFA2T3, NR1H3, NKX2-1, PTTG1, RPA2, CEBPA, NKX2-3, HMGA1, ZNF217, FUBP3, MAZ, STAT5B, TFAP4, BAG1, CTNNB1, DPPA2, ID2, CERS4, AKIRIN2, MED13, SREBF1, PPARG, ZSCAN26, ZNF350, TRIM27, TP53, PAX3, ZNF335, EIF4E, CHD4, ECSIT, FOXP3, SMAD7, MED16, NME2, JUN, FOXA1, ZBTB17, IRF6, BRD4, CLOCK, NFE2L2, TCF4, CRTC1, IRF5, ETS2, RORA, KMT2A, REST, PRC1, PPARGC1A, SIN3B, KLF4, TOPBP1, RNF112, GPS2, USF1, YWHAB, ELK1, TCL1A, PAX1, ZFX, RPS20, TRIP4, ELL2, AHR, FOXA3, DDX5, MXI1, PAX7, CEBPB, FOXO6, SS18, PRDX1, RORC, UBE2D1, LMNA, MYC, MRE11, SUB1, AP2A1, HDAC4, NFIL3, NR1H2, JUP, CDKN1A, C1QBP, PIAS1, NELFE, ING4, PARP1, ATF2, KDM1A, SSRP1, SUZ12, GTF2E2, ZNF274, CITED2, NKX6-1, MAX, SRF, ETS1, CDC45, BPTF, PPARA, VDR, CARM1, NCOA2, AR, PRDM5, HOXB4, PER1, HNF1A, SPI1, NR1I2, ARRB1, ACTL6A, SIRT2, RBM14, BTF3, ATN1, RPL15, FOXP1, MXD3, BACH2, KMT2D, ELF4, WASHC1, TFAP2D, JUNB, ELL, PER2, RPL21, NCOA1, EEF1A1, FOS, HNF4G, MED12, KLF17, SUPT6H, HNRNPU, SOX2, NCOA5, FOXO3, ID3, BCAS3, HLX, MXD4, POU2F2, LIMK1, NACC2, ATF4, TP63, MTF1, EHMT2, XBP1, MED26, NUPR1, LAMTOR5, ATF1, BACH1, MECP2, ATF7, BHLHE40, TAF5, SMAD3, ZNF132, FOXO4, TOP2A, CUZD1, NUCKS1
Column: NIHMS1988356-supplement-1.xlsx-ST7_Liver_Nets-Upstream_Regulators_Liver_CON_HFHSvChow

Genes (217): IRF4, ZFP36, JUN, CREB1, TWIST2, PPARG, CACNA1A, FOXO3, RXRA, FOXA1, HES3, THOC1, LDB1, SREBF1, ETV6, BCL6, LMO2, SP4, RUNX1, NOC2L, SMAD2, FOXA2, TADA3, RELB, ZGPAT, SIRT6, RAF1, RUVBL1, IKZF1, KDM5A, TP73, NR1I2, CEBPB, SNCAIP, IRF6, BRCA1, TBX5, NR0B1, SS18, CCND1, RUNX3, EGR1, ZBTB7B, HNF1A, TAL1, FLI1, TDG, MYCL, HNRNPA1, ZFX, MMP12, ZNF217, SMAD7, HDAC2, TOB1, LMNA, ICMT, MYOD1, PAX7, SMARCE1, WT1, ATXN1, ADNP, ESR2, THRB, MLXIPL, ZIC5, APOE, SMARCD3, EZH2, AR, AHR, SMYD5, NRF1, CLOCK, E2F2, SMAD4, ARID1A, LEF1, CARM1, BCL6B, COPS5, HIF1A, KCNIP3, GLI2, HSF1, TCF4, GATA1, PPARGC1A, ESR1, THRA, EHF, MUC1, DACH1, MED1, ANKRD42, TFAP2A, ATF4, MYCN, HMGB1, MXI1, ZBTB18, TGIF1, KLF5, NUPR1, MYC, CAVIN1, NCOA2, GRHL2, GLI1, HOXD10, CTNNB1, FOXO1, ELL2, PML, PRDM8, SALL2, FOXG1, ARRB1, KAT6A, E2F3, NR1H4, UHRF2, HAND2, PTTG1, TP63, CEBPA, GPS2, PHB2, MAFF, ARNT, FOXD3, WDR5, TFE3, USF2, SOX4, FOXA3, AIRE, NEUROD1, SMAD5, SQSTM1, NAP1L1, PGR, MAX, FOS, ZFP36L1, CERS5, CITED2, REL, ACTN4, ONECUT1, PPARGC1B, TARDBP, BRCA2, TAF6, HNF1B, FOSL1, YAP1, RBL2, RNF112, TOP3A, TAF1, OTX2, NONO, XBP1, NR5A2, TOP2A, NR1H3, HIVEP3, NPM1, STUB1, EGR2, TCF7L2, TBX21, SOX2, KDM4A, HOXA9, PPARA, NR3C1, ZFAT, ETV5, EHMT1, NKX2-1, VHL, NFKBIA, MAFG, JUP, FOXN3, E2F1, PITX2, NFYB, PAX2, RRP1B, RB1, RNF20, NFE2L2, NR0B2, FEM1A, MEF2C, ATF6, JMJD6, NR1I3, STAT5A, HNF4A, GLI3, OVOL1, SMARCB1, FOXO4, DDX20, REST, FOXC2, BACH1, ZNF382, TP53, TFAP4, TFEB, HTT
Column: NIHMS1988356-supplement-1.xlsx-ST7_Liver_Nets-Upstream_Regulators_Liver_MUN_HFHSvChow

Genes (30): MTOR, MYOCD, NFIA, MYOD1, VSX2, PPARGC1B, DROSHA, STAT5B, DDX5, KAT5, ZBTB20, MMP12, TP53, ZBTB7B, ATF5, MEF2C, NR4A1, TBX5, TBX3, ALX3, DNMT3B, FOXP4, ZGPAT, H1-2, ESRRG, KDM5A, MYOG, HNF4A, TSPYL5, BACH1
Column: NIHMS1988356-supplement-1.xlsx-ST8_SkMus_Nets-Upstream_Regulators_SkMus_MUNvCON_Off_Chow

Genes (63): NEIL2, THRA, SMAD7, TEAD4, HDAC4, SP100, SSRP1, ZNF652, GMNN, NFIX, KAT2B, MEIS1, SIX1, IGF2BP1, HTT, FUS, ELOA, TSG101, HELLS, TP53, KDM5A, MYF5, ORC2, NEO1, DEAF1, SOX3, MAFF, ESR2, ESR1, HNF4A, TEAD1, NFE2L3, PAX7, LHX2, MYOG, EPC1, SOX1, MYOD1, SUPT16H, PHF12, SPDEF, NANOG, NPAS2, NUCLEOLIN, SIX4, NR2E1, TEAD2, MEF2D, CASZ1, PBX3, MEF2A, RB1, H3C14, HDAC5, SNW1, HOPX, TSPYL5, TRRAP, MYCN, MEF2C, ZFHX3, INSR, TEAD3
Column: NIHMS1988356-supplement-1.xlsx-ST8_SkMus_Nets-Upstream_Regulators_SkMus_MUNvCON_HFHS

Genes (90): ANKRD1, COPS5, DEAF1, NFE2L3, HUWE1, HTT, SIX5, SNW1, IGF2BP1, GATA4, DDX5, CASZ1, E2F5, CERS6, MYCN, MKX, KDM5A, TBX22, SPDEF, ZGPAT, SRCAP, TEAD3, MMP12, STAT5B, NOTCH3, ZMYND8, MYC, VHL, JMJD1C, KLF3, PPP1R13L, HAND2, SMAD7, LMNA, ATF7, CLOCK, PBX3, KAT5, ZBTB49, HES6, CALR, SCX, MED30, TBX5, ESR1, RUVBL1, HEXIM1, MYOCD, HSF2, MYOG, PPARGC1B, SMAD3, HIF1A, TP53, MYCL, RUVBL2, KLF4, TRIB3, ARNT, CHD7, OSTF1, ESR2, MSX1, KLF6, HCFC1, MYOD1, TWIST2, MBD2, RUNX3, TRERF1, LHX2, BMAL1, TEAD1, SUMO1, MEIS1, TRRAP, CNOT6, HNF4A, NKX3-2, UBE2K, HDAC5, TP63, NFE2L1, RB1, MEF2C, E2F4, NR4A1, SMYD1, HELLS, ZNF652
Column: NIHMS1988356-supplement-1.xlsx-ST8_SkMus_Nets-Upstream_Regulators_SkMus_CON_HFHSvChow

Paper: PMC11686573 (part 4 of 5)
